Paper: PMC3766266 (part 20 of 105)
Gene lists read by software from the paper's tables and supplementary files (Rummagene). Names were converted to human gene symbols, whatever the organism studied; row order is not kept.

Column: 1476-4598-12-70-S6.xlsx-c2_all_v3_1_symbols_7ARACNE_FAe-ALDH2
Genes (2157): A2M, ABAT, ABCA8, ABCB9, ABCD4, ABCE1, ABCG1, ABCG2, ABL1, ABR, ACACB, ACKR1, ACO2, ACOT7, ACOX1, ACSL1, ACSL3, ACTA2, ACTB, ACTG1, ACTG2, ACTN1, ACVR1, ADA, ADAM12, ADAM15, ADAM17, ADAMTS2, ADAMTS3, ADAMTS6, ADAT1, ADCK2, ADCY6, ADCY7, ADCYAP1, ADH1C, ADI1, ADO, ADORA1, ADORA2A, ADRA2A, ADSS1, AEN, AFG2B, AFTPH, AGO2, AGT, AK2, AK3, AK4, AKAP1, AKAP11, AKAP13, AKAP8L, AKR1B1, AKR1B10, AKR1C2, AKT2, AKT3, ALAS1, ALCAM, ALDH1A1, ALDH2, ALDH3A1, ALDH5A1, ALDH6A1, ALDH7A1, ALG10, ALG2, ALG6, ALOX15, AMD1, AMZ2, ANAPC1, ANAPC2, ANAPC7, ANK3, ANKRD1, ANKRD13D, ANP32A, ANP32E, ANXA4, AP1G1, AP2A2, AP2B1, AP2M1, AP3B1, APAF1, APBA2, APBB1IP, APBB2, APEX1, APLP2, APMAP, APOC1, APOL4, APRT, AQP3, AR, ARAP3, ARG1, ARGLU1, ARHGAP11A, ARHGAP35, ARHGAP6, ARHGEF10, ARHGEF17, ARHGEF19, ARHGEF2, ARID3C, ARL14, ARMH4, ARPC3, ARPC5, ARSD, ARSL, ARX, ASAH1, ASAP2, ASCL2, ASF1A, ASGR1, ASH2L, ASTN2, ATAD2, ATAD2B, ATE1, ATF1, ATF2, ATF3, ATG13, ATG2A, ATG3, ATIC, ATP11A, ATP12A, ATP1A2, ATP1B1, ATP2A3, ATP2B2, ATP2B4, ATP2C2, ATP4B, ATP5F1C, ATP5PD, ATP6V1G2, ATP7A, ATR, ATRIP, ATXN7L1, AURKA, AURKB, AVEN, AXIN2, AZGP1, AZIN1, B3GAT1, B4GALNT1, B4GALT2, B4GALT6, BACH1, BAD, BAG4, BAGE, BANF1, BASP1, BATF, BBIP1, BCAM, BCAN, BCAR1, BCAS1, BCAS2, BCHE, BCKDHB, BCL2, BCL2A1, BCL2L1, BCL3, BCL6, BCOR, BCR, BDNF, BECN1, BID, BIN1, BIRC3, BIRC5, BLMH, BLVRA, BMERB1, BMP1, BMP10, BMP5, BNC2, BNIP3, BNIP3L, BPHL, BRCA1, BRD2, BRIP1, BTC, BTF3, BTG1, BTG2, BTK, BTN1A1, BTN3A3, BTRC, BUB1, BUB1B, BYSL, BZW2, C11orf21, C11orf68, C12orf57, C16orf90, C1GALT1, C1QA, C1QB, C1orf53, C1orf54, C3, C6orf118, C6orf62, C6orf89, C8A, C8B, C9orf43, CA12, CA2, CA5B, CA6, CACNA1D, CACNA1F, CAD, CADM1, CADM2, CALD1, CALM2, CALM3, CALML5, CALR, CAMK1G, CAMK2B, CAMK2N1, CAMP, CANX, CAP2, CAPG, CAPN3, CAPN5, CAPRIN2, CARD11, CARF, CARS2, CASP14, CASP2, CASP3, CASP8AP2, CASR, CAST, CAT, CAV1, CAVIN1, CAVIN2, CAVIN3, CBL, CBR1, CBX1, CBX4, CCDC149, CCDC74B, CCL17, CCL2, CCL20, CCL3, CCL7, CCN1, CCN2, CCN5, CCNA2, CCNB1, CCNB2, CCNC, CCND2, CCND3, CCNE1, CCNE2, CCNG1, CCNH, CCNK, CCNL1, CCR2, CCR3, CCR6, CCR9, CCT2, CCT4, CCT6B, CD151, CD160, CD19, CD1E, CD22, CD2AP, CD34, CD37, CD3E, CD44, CD68, CD74, CD80, CD83, CD84, CD8B, CDC25A, CDC34, CDC40, CDC42BPA, CDC42EP2, CDC42SE2, CDC50B, CDC6, CDC7, CDCA3, CDCA7, CDCA8, CDH13, CDH2, CDK1, CDK16, CDK4, CDK6, CDK8, CDKN1C, CDKN2AIP, CDKN2C, CDKN2D, CDKN3, CDV3, CDX4, CEACAM8, CEBPB, CEBPD, CEBPZ, CENPA, CENPC, CENPF, CENPI, CERS3, CES1, CFH, CFLAR, CGGBP1, CGRRF1, CHAF1A, CHCHD7, CHEK1, CHEK2, CHFR, CHIA, CHKB, CHL1, CHODL, CHPT1, CHRM1, CISH, CKS2, CLCN1, CLDN17, CLDN7, CLEC3B, CLEC4A, CLGN, CLIC2, CLOCK, CLPTM1L, CLPX, CLTB, CLU, CMPK2, CNN3, CNNM2, CNR2, CNTN2, COCH, COG4, COL11A1, COL13A1, COL14A1, COL18A1, COL19A1, COL1A1, COL1A2, COL20A1, COL22A1, COL23A1, COL3A1, COL4A2, COL4A3, COL6A1, COL6A2, COL7A1, COL8A2, COL9A2, COPS5, COPS6, COPZ1, COPZ2, CORO1B, COX6B1, COXFA4L3, CPE, CPEB1, CPN2, CPNE1, CPS1, CPSF2, CPSF6, CR1, CR2, CREB1, CREB3L2, CREBL2, CRIP2, CRLF1, CRLF3, CRTC3, CSDE1, CSF2RB, CSGALNACT1, CSGALNACT2, CSNK2A1, CSRP2, CST7, CSTB, CTBP1, CTDP1, CTDSP2, CTDSPL, CTF1, CTNNA2, CTSB, CTSE, CTSG, CTSZ, CTU2, CUL1, CUL3, CWC25, CX3CR1, CXCL1, CXCL10, CXCL12, CXCL14, CXCL17, CXCL2, CXCL3, CXCL5, CXCL8, CXCR4, CYB5A, CYB5R2, CYBA, CYBB, CYBRD1, CYCS, CYFIP1, CYP11B2, CYP1A1, CYP27A1, CYP27B1, CYP2B6, CYP2C19, CYP2E1, CYP2J2, CYP3A4, CYP4F12, CYTH1, CYTH2, DAB2, DACT1, DAG1, DAP3, DAPP1, DARS1, DAXX, DBF4, DCAF10, DCAF7, DCAF8, DCHS1, DCLRE1C, DCP2, DCT, DCTN4, DCTN6, DDIAS, DDR2, DDT, DDX10, DDX17, DDX21, DDX39A, DDX3X, DDX4, DDX41, DDX5, DECR2, DEFA1, DEFB107B, DEFB136, DEGS1, DEK, DENND2C, DENND2D, DENND5A, DFFA, DGAT1, DGAT2, DGKE, DHCR24, DHDDS, DHRS3, DHRS7C, DHTKD1, DHX15, DHX38, DHX9, DIAPH3, DIO2, DISP1, DKC1, DLD, DLG2, DLG5, DLL1, DMD, DMRT2, DMRTA2, DNA2, DNAJA1, DNAJB9, DNAJC3, DNASE1, DNASE1L2, DNM1, DNMT3L, DNTT, DOCK2, DOCK4, DOCK9, DOK3, DOK6, DPEP3, DPF2, DPM3, DPY19L1, DRAP1, DRD2, DSC2, DSCAML1, DSE, DST, DTL, DTX3L, DTYMK, DUSP4, DUSP5, DUSP6, DUSP8, DYNAP, DYNC2LI1, DYRK3, E2F2, E2F3, E2F4, ECM1, ECSIT, EDC4, EDN1, EDN2, EFEMP1, EFHD2, EFNA3, EFNB1, EFNB2, EFTUD2, EGF, EGFL7, EGR1, EHD4, EIF2AK2, EIF3E, EIF4A1, EIF4B, ELAVL3, ELAVL4, ELF4, ELK3, ELL2, ELMO2, ELOVL1, EMP1, EMP3, ENG, ENKD1, ENO2, ENO3, ENPP1, ENPP2, EOGT, EPAS1, EPB41L1, EPB42, EPCAM, EPHA1, EPHA10, EPHB6, EPHX2, EPOP, EPYC, ERCC3, ERCC6, ERFE, ERLIN2, ERVW-1, ESM1, ESPL1, ESPN, ESR1, ESRP1, ESRRA, ETHE1, ETNK2, ETS2, ETV1, EVI5, EXOC3L1, EXOC5, EXOSC2, EXOSC4, EXOSC6, EXT1, EXTL2, EXTL3, EYS, EZR, F13A1, F2, F7, FAAH, FABP4, FABP5, FADD, FAM110A, FAM149A, FAM167A, FAM185A, FAM20A, FAM216A, FAM50B, FANCI, FAR1, FARP1, FASN, FASTK, FASTKD4, FAXDC2, FBLN1, FBN2, FBP2, FBXO21, FBXO32, FBXW10, FBXW4, FBXW7, FCER2, FCMR, FCN2, FDXR, FEN1, FERMT1, FFAR2, FGD4, FGF12, FGF13, FGF18, FGF22, FGF23, FGF8, FGFR2, FGFR3, FGFR4, FHOD3, FIBP, FLOT1, FMO1, FMO5, FN1, FNDC3A, FNIP1, FOLH1, FOLR1, FOS, FOSL1, FOSL2, FOXA3, FOXF1, FOXF2, FOXK2, FOXO4, FOXP2, FOXS1, FPR1, FRMD4A, FRY, FSHB, FST, FTO, FUT1, FXN, FXR1, FXYD3, FXYD5, FXYD6, FYB1, FYN, FZD2, FZD6, G0S2, G6PC3, GABRB2, GADD45A, GADD45B, GADD45G, GADD45GIP1, GAL, GALK2, GALNS, GALNT18, GALNT7, GALR2, GAPDH, GAPDHS, GART, GAS1, GAS2, GAS2L2, GAS2L3, GATA1, GATA2, GATA3, GATM, GBP3, GCGR, GDE1, GDF15, GDF5, GDI2, GDNF, GEM, GET4, GFRA3, GGH, GGTA1, GIGYF2, GIT1, GJB2, GK, GKAP1, GLCE, GLIPR1, GLS, GLT8D1, GM2A, GMPPB, GMPS, GNA11, GNA14, GNAI1, GNAI2, GNAO1, GNAQ, GNB5, GNG10, GNG12, GNG5, GNG8, GNGT2, GNPNAT1, GOT2, GPAM, GPC4, GPER1, GPI, GPR143, GPR160, GPR87, GPRC5A, GPX1, GPX3, GPX5, GPX8, GRAMD1A, GRAMD1B, GRB2, GRB7, GRIA1, GRK2, GRK3, GRK5, GRK7, GRM6, GRM7, GSK3A, GSTK1, GSTM3, GSTP1, GSTT1, GSTZ1, GTF2A2, GTF2F2, GTF2H4, GUK1, GULP1, H1-10, H1-2, H1-4, H2AC14, H2AC6, H2AX, H2BC11, H2BC17, H2BC3, H2BC9, H4C16, HADH, HADHB, HAPLN3, HAS2, HAS3, HBB, HBEGF, HCFC1, HCK, HCLS1, HCRTR2, HDAC10, HDAC11, HDAC2, HDGF, HEG1, HELLS, HELZ2, HES6, HEXA, HEXB, HIF1A, HIP1, HIP1R, HK1, HK2, HLA-B, HLA-C, HLA-DPA1, HLA-DPB1, HLA-DQA1, HLA-DQB1, HLA-DRA, HLA-DRB4, HMBS, HMGCS1, HMGCS2, HMGN1, HNRNPA3, HNRNPAB, HNRNPDL, HNRNPF, HNRNPU, HOOK2, HOXA10, HOXA13, HOXA3, HOXA5, HOXA9, HOXB2, HOXC5, HPD, HPGD, HRAS, HRC, HRH1, HRH4, HS3ST1, HS3ST2, HS3ST3A1, HS3ST3B1, HSD3B2, HSF1, HSPA1A, HSPA1B, HSPA1L, HSPA2, HSPA4, HSPA8, HSPA9, HSPB1, HSPB8, HSPD1, HSPE1, HSPG2, HSPH1, HTR2B, HTRA1, ID1, ID2, ID3, ID4, IDE, IDH3A, IER3IP1, IFI44, IFIH1, IFIT1, IFITM1, IFITM2, IFNAR2, IFNB1, IFNGR1, IFNGR2, IGF2R, IGFALS, IGFBP3, IKBKG, IL13, IL15, IL19, IL1A, IL1R1, IL1RN, IL22RA1, IL2RB, IL2RG, IL33, IL33R, IL4, IL4R, IL5, IL6, IL6R, IL7R, ILK, INHBC, INMT, INPP5B, INPP5D, INSIG1, INSIG2, INSL4, INTU, IPO9, IQGAP1, IRAK3, IRF7, IRS1, IRS2, ISG15, ISG20, ISYNA1, ITGA2, ITGA3, ITGA5, ITGA6, ITGA7, ITGAV, ITGB1, ITGB2, ITGB3, ITIH2, ITIH5, ITLN1, ITPR2, ITSN2, JADE1, JAG1, JAK2, JPH1, JUN, JUNB, KANK4, KAT6B, KATNAL1, KBTBD11, KCNA7, KCNAB1, KCND3, KCNJ16, KCNK15, KCNK5, KCNN4, KCNQ1, KCNS3, KCTD10, KCTD12, KDELR1, KDM5B, KDR, KIF11, KIF14, KIF18B, KIFC3, KIR2DL4, KITLG, KL, KLF10, KLF4, KLF5, KLF6, KLF9, KLHL2, KLHL24, KLHL30, KLK11, KLK12, KLRC2, KLRC3, KLRK1, KNG1, KNSTRN, KPNA2, KRAS, KRT10, KRT12, KRT17, KRT18, KRT19, KRT20, KRT34, KRT4, KRT7, KRT71, KRT8, KRTAP12-4, KYNU, L2HGDH, LAG3, LAMA2, LAMB3, LAMP2, LARP1B, LBR, LCK, LCN2, LCORL, LDHA, LDHB, LDHD, LGALS1, LGALS3, LHFPL2, LHPP, LHX2, LIFR, LIN28A, LIPA, LIPC, LMAN2, LMNB1, LMNB2, LOX, LOXL1, LPAR1, LPCAT1, LPL, LPP, LRCH2, LRFN4, LRP8, LRRC23, LRRC49, LRRN2, LRRN4CL, LSM4, LTB, LTBP2, LTBP3, LTBP4, LUM, LY6H, LYAR, LYN, LYNX1, LYPD4, LYRM7, LYRM9, LYSMD1, LYST, LYZ, MAD2L1, MAFF, MAFG, MAGEA1, MAGED1, MAGED4B, MAGIX, MAK, MAN1B1, MAN2A1, MAP2K1, MAP2K2, MAP2K3, MAP2K6, MAP2K7, MAP3K1, MAP3K6, MAP3K7CL, MAP7D1, MAPK1, MAPK10, MAPK12, MAPK14, MAPK3, MAPK8, MAPK8IP2, MAPK8IP3, MAPK9, MAPKAPK2, MAPKAPK3, MAPKBP1, MAPRE1, MAPRE2, MARCKS, MARCKSL1, MARVELD1, MAT2A, MBL2, MBNL1, MBOAT7, MCM3, MCM4, MCM5, MCM7, MCTP2, MDH1, MDM2, MEAF6, MECOM, MED1, MED12, MEF2C, MEIS1, MEIS2, MEMO1, MEOX1, MESD, MET, MFAP4, MFF, MFGE8, MFNG, MFSD8, MGAT5, MGLL, MICAL2, MICU1, MINDY2, MKI67, MLC1, MLH1, MLLT10, MLLT3, MLPH, MMD, MMP12, MMP2, MMP9, MNAT1, MOBP, MORN1, MOXD1, MPDU1, MPRIP, MPV17L, MPZL1, MRFAP1L1, MRPL15, MRPL41, MRPL42, MRPL54, MRPL9, MRPS12, MS4A1, MS4A7, MSANTD2, MSH3, MSH6, MSRB3, MST1R, MSX1, MT1F, MT3, MTAP, MTARC1, MTCL1, MTERF1, MTHFD2, MTOR, MTSS1, MTUS1, MUC1, MUSK, MUTYH, MVK, MX2, MYB, MYBBP1A, MYCBP2, MYH11, MYH8, MYL2, MYL4, MYL5, MYL6, MYL6B, MYLK, MYO1C, MYO1D, MYO1E, MYO5B, MYO6, MYOC, N4BP1, NABP1, NACC2, NAGA, NANS, NAP1L1, NAPB, NARS2, NAT1, NAV2, NAV3, NBL1, NCAM1, NCAPG, NCAPH, NCBP1, NCBP2, NCKAP1, NCKAP5, NCOR1, NCOR2, NCSTN, NDN, NDRG1, NDRG4, NDUFA13, NDUFA2, NDUFA6, NDUFAF1, NDUFB3, NDUFB5, NDUFC2, NECTIN4, NEFH, NEFM, NEIL2, NEK2, NET1, NETO2, NEU1, NFATC1, NFATC2, NFATC4, NFE2L3, NFIL3, NFKB1, NFKB2, NFKBIA, NFKBIB, NFKBIZ, NGF, NINL, NIPA1, NKAIN1, NKX6-1, NLRP7, NME1, NMRAL1, NOL7, NOTCH1, NOTCH3, NPEPPS, NPL, NPM1, NPR3, NPRL2, NPRL3, NPTX1, NR1H2, NR3C1, NR4A1, NR5A2, NRARP, NRAS, NRCAM, NRG1, NRGN, NRIP1, NRP1, NRP2, NSD2, NSFL1C, NTF3, NTF4, NTRK1, NTRK3, NUCB1, NUCB2, NUP155, NUP210, NUP37, NUP43, NUP50, NUP62, NUP85, OAS1, OGG1, OLFM1, OLFM4, OLR1, OPCML, OR2T12, OR5D14, OR6C76, ORAI3, OSBPL1A, OSBPL3, OSBPL5, OTUD5, OTX1, OVOL1, P4HA1, PABPC1, PABPC3, PABPC5, PAFAH1B2, PAK5, PAK6, PAM, PARD3, PARD6A, PARK7, PARM1, PARPBP, PATZ1, PAX2, PBK, PBX3, PC, PCDH10, PCDHB13, PCDHB6, PCDHGA12, PCDHGB7, PCGF5, PCGF6, PCK1, PCM1, PCNA, PCOLCE2, PCTP, PCYOX1, PCYT1B, PCYT2, PDCD5, PDE3B, PDE4D, PDE4DIP, PDGFC, PDGFRB, PDHA1, PDIA6, PDK1, PDLIM3, PDLIM4, PDPK1, PDPR, PDXK, PDZK1IP1, PEA15, PEG3, PER1, PEX19, PFDN4, PFKL, PFN2, PGAP1, PGK1, PGM2L1, PGRMC2, PHACTR2, PHB2, PHGDH, PIK3C2A, PIK3CB, PIK3CG, PIK3IP1, PIK3R1, PIK3R3, PIM1, PIP4K2B, PIP5K1C, PKLR, PKMYT1, PKP1, PLA2G2A, PLA2G2F, PLA2G7, PLA2R1, PLAG1, PLAGL1, PLAUR, PLBD1, PLCD3, PLCD4, PLCG1, PLCG2, PLD2, PLEK2, PLEKHA3, PLEKHA6, PLEKHG1, PLEKHH3, PLK1, PLK2, PLK3, PLK4, PLOD2, PLP2, PLTP, PLXDC1, PLXNB1, PM20D2, PMEPA1, PMP22, PMPCA, PNN, PNP, POLA1, POLD2, POLD4, POLE2, POLE3, POLR1D, POLR2H, POLR2L, POLR3K, PON1, PON2, PON3, POT1, POTEB, POU2AF2, POU2F3, POU3F1, POU4F1, POU5F1, POU6F1, PPARA, PPARGC1B, PPEF2, PPFIBP1, PPL, PPP1CA, PPP1CB, PPP1CC, PPP1R12A, PPP1R13B, PPP1R16B, PPP1R8, PPP2CA, PPP2CB, PPP2R1A, PPP2R1B, PPP2R5B, PPP2R5C, PPP2R5D, PPP3CB, PQBP1, PRAF2, PRC1, PRDX2, PRDX6, PREB, PRELID2, PRIM1, PRKACA, PRKACB, PRKAR2A, PRKAR2B, PRKCB, PRKCD, PRKCG, PRKCSH, PRKX, PRLR, PRND, PRNP, PRODH, PROM2, PRPF19, PRPS1L1, PRR3, PRR7, PRRG4, PRSS35, PSAT1, PSD3, PSENEN, PSG4, PSMA1, PSMA2, PSMA5, PSMA8, PSMB1, PSMB3, PSMB5, PSMB8, PSMB9, PSMC2, PSMC3, PSMC5, PSMC6, PSMD1, PSMD2, PSMD3, PSMD4, PSMD5, PSMD7, PSMD8, PSMD9, PSORS1C2, PSRC1, PTBP1, PTEN, PTGER4, PTGES, PTK2, PTK6, PTMA, PTN, PTP4A2, PTPN11, PTPN14, PTPN20, PTPN9, PTPRA, PTPRB, PTPRC, PTPRD, PTPRF, PTPRK, PTPRM, PTPRR, PTS, PTTG1, PURA, PWP1, PXMP4, PXN, PYGB, PZP, QTMAN, RAB27A, RAB29, RAB2A, RAB30, RAB31, RAB34, RAB3B, RAB6A, RABAC1, RAC1, RACK1, RAD1, RAD51B, RAD9A, RAE1, RAET1L, RALGAPA2, RAMP3, RAN, RANBP6, RARA, RARB, RARRES1, RASA1, RASAL1, RASGRF1, RASGRP2, RASGRP3, RASL11B, RB1, RBFA, RBM19, RBMX, RBP4, RBPJ, RBPMS, RC3H1, RCAN1, RCAN2, RCHY1, RCN2, RELA, REM1, RENBP, REPS1, RET, RETNLB, RFC3, RFC4, RFC5, RFX5, RGCC, RGS17, RGS2, RGS3, RGS5, RHOA, RHOC, RICTOR, RIMS1, RIMS3, RIPOR2, RNASE4, RNASEH2B, RNF103, RNF14, RNF182, RNF19A, RNF24, RNF32, RNH1, ROMO1, ROR1, RORC, RPA1, RPA2, RPL10A, RPL11, RPL13A, RPL18, RPL18A, RPL26L1, RPL28, RPL3, RPL36, RPL37A, RPL38, RPL39, RPL4, RPL7, RPLP2, RPP14, RPP30, RPRM, RPS12, RPS18, RPS2, RPS23, RPS27, RPS27A, RPS3A, RPS4X, RPS6KA1, RPS6KA5, RRAS2, RREB1, RSL24D1, RSRC2, RTN4R, RUNX1, RXRB, RXYLT1, RYBP, RYR1, S100A8, S100A9, SAFB2, SAG, SAMD5, SAP18, SAP30, SAR1A, SAT1, SBK1, SCAMP2, SCAMP3, SCARB1, SCARB2, SCD, SCEL, SCFD2, SCGB3A1, SEC13, SEC24B, SEC61B, SEC62, SEL1L3, SELE, SELENBP1, SELENOM, SELENOP, SEMA3B, SEMA3C, SEMA3E, SEMA4B, SEMA4D, SEMA5A, SEMA6A, SEMA6C, SEMA7A, SENP2, SEPTIN7, SERP1, SERPINA3, SERPINA5, SERPINB1, SERPINB2, SERPINE1, SERPINE2, SET, SETD7, SF3B6, SFN, SFXN1, SFXN3, SGCB, SGCE, SGIP1, SGK1, SGO1, SGO2, SH2B1, SH2D3C, SH3BGRL, SHC3, SHMT2, SHROOM3, SHTN1, SIAE, SIAH1, SIAH2, SLC12A2, SLC15A3, SLC16A1, SLC16A3, SLC18A2, SLC1A4, SLC20A1, SLC20A2, SLC22A13, SLC24A3, SLC25A11, SLC25A16, SLC25A17, SLC26A2, SLC26A4, SLC26A7, SLC29A1, SLC2A1, SLC2A3, SLC30A2, SLC30A7, SLC31A1, SLC34A1, SLC35A3, SLC35E1, SLC38A1, SLC38A10, SLC38A2, SLC39A12, SLC39A6, SLC3A2, SLC43A3, SLC47A1, SLC50A1, SLC66A2, SLC6A11, SLC6A9, SLC7A11, SLC8A1, SLCO3A1, SLPI, SMARCA2, SMARCA4, SMARCC2, SMARCD3, SMG7, SMPD1, SMPD2, SMPD4, SMS, SNAI2, SNAPC5, SNRNP70, SNRPA1, SNRPD3, SNRPF, SNRPN, SNTB1, SOCS2, SOD1, SORBS2, SORBS3, SORD, SORT1, SOS1, SOX12, SOX7, SP110, SP3, SPAST, SPATA18, SPATA7, SPATA9, SPATS2L, SPC25, SPCS1, SPDEF, SPESP1, SPI1, SPINK1, SPINK2, SPINK7, SPINT2, SPN, SPOCK1, SPP1, SPRED2, SPSB1, SRC, SREBF1, SRF, SRGAP3, SRGN, SRM, SRPRA, SRPX, SRSF1, SRSF6, SRSF7, SRXN1, SS18, SSH2, SSRP1, ST13, ST3GAL3, ST6GALNAC1, ST6GALNAC2, ST6GALNAC5, ST8SIA4, STAG3, STARD4, STARD5, STARD7, STAT1, STAT3, STAT5A, STAU2, STK4, STMN1, STRBP, STRN3, STX17, STX3, STXBP2, STXBP3, SUGP2, SULT1A1, SUPT16H, SUPT3H, SUPT5H, SWAP70, SYCP1, SYK, SYN3, SYNC, SYNCRIP, SYT5, SYT8, SYTL4, TAB2, TACSTD2, TAF6, TAF9, TAGLN2, TAGLN3, TARDBP, TAS2R41, TAT, TAX1BP1, TBC1D22B, TBCEL, TBX21, TCEA1, TCEA2, TCEAL1, TCF12, TCF25, TCF4, TCF7L2, TCP1, TECTA, TEKT5, TET1, TF, TFAP2D, TFAP4, TFDP1, TFDP2, TFF1, TFRC, TGFB1, TGFB2, TGFB3, TGIF1, TGM1, TGM2, THBS1, THOC6, THY1, TIA1, TIAL1, TIAM1, TICAM2, TIFA, TIMM50, TIMM8A, TIMP1, TIMP2, TIMP3, TIRAP, TJP3, TK1, TKT, TLCD3A, TLCD4, TLE1, TLE4, TLK2, TLN1, TLN2, TLX2, TM4SF1, TM4SF5, TM7SF2, TMBIM4, TMED1, TMEFF2, TMEM147, TMEM14B, TMEM176A, TMEM212, TMEM217, TMEM259, TMEM50B, TMEM98, TMT1A, TMX2, TNFAIP2, TNFAIP3, TNFRSF12A, TNFRSF1A, TNFRSF1B, TNFRSF25, TNFRSF4, TNFRSF8, TNFRSF9, TNFSF10, TNNC2, TNNT1, TNS1, TNS3, TOMM5, TOP2A, TOP2B, TOPBP1, TOX4, TP53, TP53INP1, TPBG, TPM1, TPM2, TPPP3, TPRG1L, TPSB2, TPT1, TPX2, TRA2B, TRADD, TRAF1, TRAF3, TRAF4, TRAF5, TRAF6, TRAM1, TRIB2, TRIB3, TRIM13, TRIM21, TRIM22, TRIM24, TRIM25, TRIM37, TRIM46, TRIM9, TRIML1, TRIO, TRIR, TRPM4, TRPS1, TRPV2, TRPV6, TSC1, TSC22D1, TSC22D2, TSEN15, TSHB, TSHZ3, TSLIG3B, TSPAN32, TSPAN4, TTLL4, TTYH2, TUBA1B, TUBAL3, TUBB4B, TUBD1, TUFT1, TUT4, TVP23B, TXNIP, TYMP, TYMS, TYR, TYRO3, TYROBP, UBA1, UBA52, UBC, UBD, UBE2C, UBE2J1, UBE2L6, UBE2T, UBE2U, UCHL1, UCP2, UGCG, UGGT2, UGT1A7, UGT2A3, UGT8, UHMK1, ULK2, ULK3, UNC119B, UQCRB, UQCRQ, USB1, USE1, USF2, USP18, USP26, USP34, UST, UTP4, UTS2, VAMP5, VANGL1, VAT1, VAV3, VCAM1, VCAN, VDAC1, VDAC3, VEGFA, VEGFD, VLDLR, VPS28, VRK3, VSNL1, VTI1A, VTN, WASL, WDR19, WDR33, WDR45, WDR53, WIF1, WIPF1, WIPI1, WNT10B, WNT11, WNT3, WNT5B, WNT8B, WNT9A, WSB1, WT1, WWC1, XBP1, XK, XPA, XPC, XPNPEP1, XRCC5, YEATS2, YES1, YKT6, YTHDF3, YWHAQ, ZBP1, ZBTB10, ZBTB12, ZBTB14, ZBTB16, ZBTB26, ZC3H12C, ZCCHC14, ZFAND6, ZFP42, ZFP57, ZFP90, ZFPM2, ZMYND11, ZNF141, ZNF146, ZNF195, ZNF275, ZNF436, ZNF469, ZNF512, ZNF521, ZNF582, ZNF638, ZNF677, ZNF706, ZNF717, ZNF750, ZNF814, ZNRF3
